Paper: PMC9424910
Source: Rummagene, which extracts columns of genes from supplementary tables. Genes are given as human symbols even where the study used another organism, and not in the table's order.

Column: DataSheet_1.docx-0-Gene
Caption: of these DEGs revealed that 22 ARGs were significantly associated with TCGA-STAD prognosis ( **Supplementary Table 1**)  Click here for additional data file
Genes (22): HSPB8 CASP8 HDAC1 CXCR4 IRGM MAPK8IP1 TP53INP2 FAS PRKAR1A EEF2 IFNG IKBKE BNIP3 ITGB1 TP53 TMEM74 BAG3 DAPK1 WIPI1 PINK1 ITGA3 GABARAPL1
